Gene lists read by software from the paper's tables and supplementary files (Rummagene). Names were converted to human gene symbols, whatever the organism studied; row order is not kept.

Genes (12): TLE4, ARID1B, KDM6B, KLHL12, VPS29, CYP4F3, PPP3R1, DAZAP2, IRF2BP2, CEP164, LMO2, ILF3
Column: fcimb-06-00058.nxml--Host_protein
Caption: interact with numerous host proteins associated with cellular signaling pathways, particularly Wnt pathways (Table **1**)  E. chaffeensis TRPs interact with host Wnt pathway associated componentsDAZAP2CYP4F3ARID1BCEP164KDM6BKLHL12ILF3LMO2IRF2BP2PPP3R1TLE4VPS29

Paper: PMC4885862
